Paper: PMC3564008
Source: Rummagene, which extracts columns of genes from supplementary tables. Genes are given as human symbols even where the study used another organism, and not in the table's order.

Column: tpj201144x4.xls-Table_S3-Supplementary_Table_S3_ADME_gene_compilation
Caption: Click here for additional data file
Genes (672): GCLC SLC22A14 WDR77 METAP1 NNMT HSD17B11 ZMIZ1 NR2E1 STAT3 CYP4F8 MED15 ADHFE1 MED14 ADH6 SOD1 COPS5 SULT1E1 COMT CHRNA2 BAG1 UNC45A PPARG SULT2B1 PARK7 RAN ABCB8 PPARD NFKBIE DDX20 FMO3 PRAME CYP2C8 ABCB5 TDG CYP26A1 ALDH6A1 ADH1A GCLM COPS2 GSTT2 DHX9 UGT1A4 SLCO4A1 CALR TGS1 RORB TRIM24 GPX6 TTBK1 HDAC2 MED24 NONO RPL7A TAP1 NR0B2 ABCB4 SLC28A3 UBE2L3 NCOA6 MED1 CYP4F11 SCAND1 UGT1A7 NR1I2 DHRSX ABCG8 RALBP1 CTBP2 ABCA10 GSN FAF1 GSTZ1 SULT4A1 KCNJ11 SIN3A MGMT SULT1A3 ABCD2 PLAGL1 XDH TRIP4 RANBP9 THRB UGT1A1 VDR ESRRG CYP2W1 RXRB MTA1 MED12 G0S2 ELL TMF1 GSTO1 NR3C1 PROX1 UBE3A TAP2 PTGIS RARG CYP51A1 SLC22A17 RB1 HEY1 IAPP CTBP1 FMO4 CYP2S1 CYB5R3 BRD8 DDX17 UGT2B4 CHST7 NCOA5 SLC10A2 CYP3A5 ABCC9 TPSG1 SLCO1B1 BCL11A CDK7 ESR2 ABCA6 PGRMC1 UGT1A8 ABCA12 CREBBP ARVCF CRABP2 SLC7A7 CDKN1C IL6ST ALDH9A1 CYP2J2 CYP2B6 SLC22A1 CHST4 HDAC4 ABCC6 SLC29A2 ABCC5 NR2C2AP NR2C2 EXOC6 RXRA TADA3 CYP2D7 MGST3 PTMS SPDEF UXT NOS1 ABCB1 ABCG2 ALDH5A1 PLGLB1 HDAC3 IL6 UROC1 GSTCD GSTM1 PKD2 CYP1B1 CARM1 NAT2 NCOR2 TP53 ESRRB GSTO2 EPHX1 ALDH4A1 SHBG NR5A2 DPEP1 SLC22A13 TRIM28 BRCA1 CYP4F2 NFKBIA CYP3A7 DHRS4L2 CYB5D2 UNC93B1 CDC25B CYP4Z1 GPX2 DDX54 NEDD4 DHRS7B HMGB1 CYP2D6 SLC22A16 CYP2C18 ABCA2 GSTA5 PNMT GSTM4 ZMIZ2 UGT2B10 C1D SRA1 CYP46A1 HNRNPU UGT1A5 SPEN GMEB2 PADI4 NR1H2 ARID1A AR SLC22A11 NCOA3 SUMO1 GSTA2 SOX3 HSD17B14 SGO2 ABCC2 PSMC3 CYP2E1 PUS1 AHR UGT2B11 SULF1 TBP SQSTM1 USF1 CYP2C9 NR2F6 CYP4X1 CBR1 UGT1A3 UGT2B17 HLA-DOB UGT2B28 CYP2A6 CFL1 TNIP1 NR0B1 ALDH3B2 TMEM63A GSTM3 RACK1 GSTA1 PTEN DHRS7 DHRS12 CMTM2 KAT2B ABCB10 CEBPE YWHAH CYP8B1 CHST2 EDF1 RARA PDE3A CYP2U1 CYP19A1 NR1H3 CDA CEBPB PIAS4 NR6A1 HMGB2 GSTA4 MAOB ABCA9 SLC10A1 COL18A1 APPBP2 DHRS9 PGRMC2 RORC RCHY1 NRIP3 MUC1 CYP11A1 SLC13A1 ABCA13 TRIP6 DDX5 CYP27A1 SF3A1 PON2 ZNF335 NCOA4 GSTA3 HDAC1 ALDH7A1 TYMS LCOR PON1 FLII HSD11B1 ABCC12 SLC22A8 ATP7A SLC19A1 SLC16A1 RARB ABCF1 UGT2A1 DDO VAV3 TCF21 CYP11B2 TRIP12 ATG9B ARSA FOXA3 BAZ1B NFE2L2 ARNT RXRG NRBP1 AHRR NFKB1 SLCO3A1 PTMA PSMC5 RMDN2 CYP27B1 NR5A1 EP300 NFKBIZ TTR ABCD3 SENP1 UGT1A10 G6PD ESR1 DHRS4 CEBPG DCAF6 SAFB2 SLC2A5 ABCG4 ZNF653 SLCO1A2 TXNRD2 BHLHE22 ANP32A HMGCR GSTK1 SLC22A4 PSME3 KAT7 SLC22A10 NRIP1 SLC67A1 ALDH3A1 INTS12 PARP1 ABCD1 RBM14 ALDH2 SLC22A9 TBL1X MPO CYB5R1 ADH1C ALDH3B1 PIAS2 CHST12 FMO2 ABCA1 PNRC2 HMOX2 CYB5R2 SULT1B1 ZFPM2 FOXA1 DPYD ABCA5 ATP7B TAF10 SLC6A6 SAFB SFPQ MAT1A CYP4F12 DHRS2 ABCA7 CYB5R4 CYP26C1 ADH4 SLCO1B3 NR4A1 NR1D1 ALDH1A3 CCNE1 SS18 FCER1G CHST6 TRIP13 CRYZ CYP1A1 IGF2R ARID5A SRD5A2 HNF4G NOS2 PRMT2 JDP2 CYP4A11 NFKBIB RNF14 SLC28A1 ANKRD1 BCL11B IL1B CYP2A7 SRRT SLC28A2 PTK2B SLCO1C1 TSPO SLC7A8 AKAP9 SOD3 CHST9 SULT1C2 SLC22A3 SLC13A2 HNF4A FMO1 CCNA2 PDE3B MTA2 ABCA8 RBM39 ABCF3 HNMT POR CCND1 VKORC1 PGR GSTP1 HIPK3 FMO5 PIN1 CYP20A1 ALDH8A1 HIF1A ABCC3 SVIL NCOA2 CYP3A4 SIN3B TONSL NRIP2 PRMT1 PPARGC1A ARID1B IL6R TBXAS1 AOX1 GSTM2 ESRRA CRP CYP4F3 CTSK CROT PNRC1 PRKAB2 DAP3 DHRS3 UGT2B15 ABCG1 GET3 ABCB6 GSR CEBPZ NR2F1 CYP2A13 GPX7 GPX4 ABCC10 ABCB11 ZNHIT3 PA2G4 PRPF6 GSS UGT2B7 CHST8 CYP24A1 UGT8 SLCO5A1 INSIG1 ORM1 CAV1 NR2E3 DHRS1 ABCG5 SIX3 SLC7A5 XRCC5 UIMC1 PHB2 ADH1B UGT1A9 NR4A2 FOXH1 ZBED1 SOD2 THRA SERPINA7 GSTT1 MGST2 NSD1 DAXX PSMC4 ABCB7 SLC22A15 CYP11B1 CYB5A RNF4 GPX3 PAK6 SLC13A3 GMEB1 JMJD1C NFKB2 ORM2 SLC22A5 CHST11 BCL3 SULT1A2 NOS3 SLCO6A1 RERE GPX1 CES2 SLC22A2 NR4A3 HAGH ABCF2 RPL7 PSMB8 PPM1D CYP2R1 NQO1 CHST3 ALDH1A1 CYP17A1 FHL2 NR1D2 SART3 RORA TCF20 CYP39A1 EPHX2 NAT1 ABCD4 CYP2C19 CYP4V2 SLC29A1 SNW1 ABCC1 TSC2 SUPT6H NCOR1 FOXM1 MCRS1 ADH5 ALDH1A2 TRIP11 NFKBIL1 SULT2A1 CYP3A43 WHR1 SLC22A12 ABCC4 TSG101 CDK9 ALDH1B1 CEBPA NCOA7 CHST10 HR TADA2A JAZF1 CCND3 CYP1A2 CYP4A22 CBR3 ALB CYP26B1 CYP4B1 CHST1 RBFOX2 SLC22A7 SMAD3 CITED1 CEBPD SLCO2A1 GPS2 PPARA CES1 ABCC8 MGST1 TRIP10 FOXA2 NR1I3 SLCO2B1 PIAS3 SPG7 BDH2 SLC15A2 RAD54L NR3C2 SLCO4C1 ABCB9 HMOX1 MMS19 CAT CYB5D1 PELP1 ATF6B EAF2 NR2C1 TPMT SUB1 NRBP2 SIRT1 HIF1AN PIAS1 ABCA4 NHLRC1 APOA2 CHST13 DNTTIP2 MNAT1 INSIG2 TRRAP GPLD1 SAP30 TOMM40L DHRS7C CYP2F1 NR2F2 NCOA1 NR1H4 SULT1A1 SLC15A1 ALDH3A2 SLC2A4 GSTM5 UBA3 PLG ABCA3 BRCA2 UGT1A6 PPP1R9A LATS2 CCNA1 DHRS13 TLE5 ABCC11 PON3 CFTR ABCE1 CYP7B1 SLC27A1 CYP21A2 SLC5A6 CYP7A1 SLC22A6 CHST5 GPX5 MAOA

Column: tpj201144a.nxml--Trait_gene; tpj201144x5.xls-Table_S4_C-Unnamed_1
Caption: associations that could be validated by comparison with the Seattle study (see below), and **Table 2**  Significant eQTL associations filtered for ADME genes and exclusively found in this studyHCA112, ABP1NR3C2ARNTCAV1GPX2OR10H2DHRS2GPS2TYMSFMO4EAF2GPX7EPS8L3, GSTM3GSTO2, GSTO1, C10ORF80MIF, CABIN1, SLC2A11STK19GSTA1, GSTA5AHRRMGMTGSTP1TAP1SLC22A9, SLC22A25, SLC22A24LOC51149GSS, NCOA6NCOR1UGT1A6PLGZXDCCYP17A1RNF40, VKORC1, STX1B2XRCC5
Genes (29): UROC1 SQSTM1 NUDT8 XRCC5 EIF5A GOLGB1 TTC19 DHRS2 ARNT GSTT1 VKORC1 PSMB9 CHURC1 ENOSF1 CYP4F12 HLA-DRB4 GPX7 SLC22A10 EXOC3 PRSS55 FMO4 ATP5MK UGT1A1 GSTM3 GSTO2 CAV1 MGMT TRPC4AP ARHGAP10

Column: tpj201144a.nxml--SNP_gene
Genes (22): UGT1A6 GPX7 PLG GPX2 CYP17A1 EAF2 NCOR1 FMO4 XRCC5 AHRR ZXDC MGMT GSTP1 OR10H2 NR3C2 TYMS DHRS2 TAP1 CAV1 ARNT WHR1 GPS2

Column: tpj201144x3.xls-Table_S2_A-Unnamed_1
Caption: Click here for additional data file
Genes (30): NPEPL1 TMED6 ARSB IL17RB SPATA20 RPS23 CYP3A5 HMBOX1 CAMKK2 LIAS TFCP2 KCNB1 MMAB GNAI3 CENPN GSTM3 SQSTM1 CELSR2 PSMD5 STAT6 DNAJC15 NQO2 WDR41 SNX16 SRR CAPN12 PEX6 WDR48 MOCOS SLC29A4

Column: tpj201144x3.xls-Table_S2_A-Unnamed_6
Caption: Click here for additional data file
Genes (30): NQO2 CELSR2 CAMKK2 WDR48 CACNA1G RPS23 WDR41 CHDH GNAI3 HMBOX1 LIAS PSMD5 UBE3B CYP3A5 GSTM5 SLC29A4 SNX16 KCNB1 NPEPL1 ARSB CENPN SMG6 PEX6 MOCOS LETMD1 ACTN4 DNAJC15 STAT6 SQSTM1 TMED6

Column: tpj201144x3.xls-Table_S2_B-Unnamed_1
Caption: Click here for additional data file
Genes (89): CDK5RAP2 ABCC11 CHURC1 TIMM10 FAHD1 SORT1 SQSTM1 PSMD5 HMBOX1 ENOSF1 MIX23 ARHGAP10 MMAB ARHGEF19 SPIRE1 CYP3A5 LRRC61 SNAP29 SYPL2 RABEP1 ITGB3BP AMFR NPHP4 VKORC1 ZNF266 ST3GAL5 DNTTIP1 TMEM50B GSTT1 DDAH1 ATP23 SLC2A9 TSPAN33 PSRC1 S100A10 GUF1 PEX6 ETHE1 WDR48 CNIH4 ICAM3 FBXO28 NUDT2 PIGN LAPTM4B MGMT UROS SLC44A3 NUDT8 ARNT SLC22A3 DNAJC15 LRRC23 ST7L GPR88 DYNC2I1 NDUFS5 DHRS2 TTC32 AP3S2 ANXA13 TSFM IPO8 VAMP4 DOP1B CCDC25 CFHR3 FOXRED1 FMO2 B3GLCT TAPBPL TSPAN8 NT5C3B MTMR3 SELE CPNE1 MED4 STAT6 CAPN12 CENPN ABHD12 HIBCH LCLAT1 DECR2 SNX16 COX7A2L ADI1 SLC25A27 ZNF79

Column: tpj201144x3.xls-Table_S2_B-Unnamed_6
Caption: Click here for additional data file
Genes (116): WDR26 KLHL10 VAMP1 SUCLA2 CTSS GNMT ARHGEF19 UROS CFH INPP1 CELSR2 PSMD5 RAB11FIP3 LRRC61 HORMAD2 CHURC1 CAPN12 DOP1B UBAP1 WDR48 S100A10 ST3GAL5 STAT6 WFDC3 ST7L MIF CEP76 KIF24 GPR88 ARHGAP10 CDK5RAP2 CSRNP1 BCKDK ACTN4 LCLAT1 ZSCAN25 FMO3 SYPL2 VAMP4 ABHD12 HIBCH COX7A2L LRSAM1 SCN11A SQSTM1 RARRES2 STX4 NDUFV1 SLC44A3 NDUFS5 NUDT2 AMFR MGMT XRCC1 KAT8 USP5 SLC2A9 SLC22A3 AGAP2 PARP9 ZNF79 IPO8 HMBOX1 NPHP4 PEX6 METTL1 NT5C3B DYNC2I1 MMAB ODAD4 TSPAN8 AP3S2 ZNF559 DNAJC15 RPUSD4 SPMIP6 ATP23 CDK4 SLC25A27 IFNGR2 SNAP29 ZNF266 CAPZA1 DDAH1 SNX16 ENOSF1 WDR35 DHRS2 MRPL51 SERPING1 GUF1 KLHL11 ASCC2 NUP88 EML4 TAPBPL ICAM3 ABCC11 ALG6 TRIM39 ATMIN ANXA13 ACLY LAPTM4B SELE MED4 SETDB1 LYPD3 B3GLCT CCDC25 ADI1 DTX3L ZNF177 LRRC23 FBXO28 RELCH

Column: tpj201144x3.xls-Table_S2_C-Unnamed_1
Caption: Click here for additional data file
Genes (238): ATP13A2 ZP3 MOCOS CARD8 PRMT7 CYP4F12 AKAP10 ANXA13 PJA2 SYPL2 NUDT2 GDE1 ERO1B CBS ABHD12 CLEC2D PGAP6 WDR18 ACOT1 ARNT VASP ERAP2 INPP5E NSA2 SYS1 FN3KRP SPTLC3 BEX5 PDE8B PIGN MICA MIX23 RCN1 SLC17A1 PEX6 EFHD1 SNX16 CPEB4 PGAP3 RABEP1 ZNF266 ENPP7 XPNPEP2 TTC19 RPS23 ST3GAL5 ACP6 TMEM140 PSRC1 GIMAP5 CHURC1 MAPK8IP1 AKR7A3 CELSR2 TTC32 CAPN12 SYTL4 POLDIP2 GSTT1 ZNF318 ENTPD4 SLC2A9 CLEC2B DSG2 CFHR3 TMLHE ENDOG DHRS2 GALC PRMT6 EID1 CTSH CAV1 CLDN23 MAU2 ANAPC13 MIF RNPEP GSTM3 DDT FMO4 ARHGAP10 IL20RB COX7A2L TRAPPC2 HLA-DQB1 SLC25A16 PHOSPHO2 LRRC61 PRSS55 HLA-C TMED6 MTMR3 MOSPD2 BTBD2 EIF5A GUF1 UROC1 MXRA5 THNSL2 IKZF1 IL17RB VKORC1 AMFR DAAM1 MBL2 NPHP4 VAMP4 TRIT1 F12 GPX7 EXOSC6 NKX3-1 PSMB9 KTN1 THEM4 SCAPER SLC16A9 NT5C3B METTL27 DCTD ENOSF1 ZCRB1 PRPF4 CPNE1 ITGB3BP CEP70 TMEM25 NUDT8 NQO2 SORT1 DOP1B HMBOX1 CCDC25 HLA-E B3GLCT TCFL5 TRAPPC2L DNAJC15 MRPS7 HLA-DRB1 ARL16 IGFLR1 ERMAP TMEM176A POLR2J CRIPT CEPT1 IPO8 ACCS S100A10 TRPC4AP WDR48 RAMP3 ST7L WDR55 GNAI3 SLC44A3 TSFM ACTR5 N4BP2L2 SMG5 DBH SQSTM1 ATP5MK SLC12A8 CFHR1 SVBP ASB9 TFCP2 HIBCH DCPS LAPTM4B SPIRE1 HLA-DRB4 TMEM147 GSTO2 VRK3 FDX1 FOXRED1 GOLGB1 APOOL TSPAN33 CPSF1 ICAM3 STAT6 STK38 HSD17B12 CNGA1 SF1 ZFYVE19 UGT1A1 ITIH4 N4BP2 KCTD10 CENPQ ANXA10 GALK1 CADM1 POLR2L NT5C3A MTG1 XRCC5 DDAH1 PSMD5 MGMT SLC22A10 IKBIP CD9 ENPP4 RAB14 PRUNE2 DRAM2 MAG MED16 NDUFA10 LRRC23 SHISA5 KLHL23 HFE MRPS26 TIMM10 MRPS10 BGN FAHD1 APIP NDUFB1 IYD MMAB TMEM177 LYZ ATP23 ZC3H3 MED4 KDELR2 TSPAN8 SMC6 RGN

Column: tpj201144x3.xls-Table_S2_C-Unnamed_6
Caption: Click here for additional data file
Genes (488): NSF SATL1 RAB5B HLA-DQA1 GUCA1B XPNPEP2 NRG1 SYNCRIP PPP1R16B GSTT4 SLC35D4 STAG1 HPS1 GGA3 USP6 CCDC28A LSS GSTP1 NKX3-1 SLC44A3 SMG5 ADORA2B EMC1 GSTO1 SMC6 HNF1A RAB15 CRIP3 SYTL4 SF1 GNPDA2 STARD3 PCNT RP9 LRP8 MAU2 PIGF ADCK5 STX1B RAVER1 ACSS2 GAPDHS IK OR10H2 FABP1 AHCY AKAP10 LYPD3 RPLP2 TXNL4A ST3GAL5 PIGL MAPT A1CF XRCC5 ENTR1 GPX7 MATN3 SNX16 TERF2 ENDOG ARNT IKZF1 TRMO ACTR1B TBC1D13 N4BP2L2 GNAI3 PROCR RCN2 SLC11A2 SLC12A8 RPS23 PHLDB3 SMPD3 NCOA6 TFRC GALC ZNF691 SPOUT1 CYP17A1 TAS2R13 IKBIP DDX19A MLIP AXIN1 DBNDD2 CENPQ KIF13B SRSF3 HLA-DMB UBE3B SEMA5A TMEM176A ENTPD4 NR3C2 YIPF7 ZNF337 CTNND1 BEX5 PPIG SVBP ARCN1 DNAJC15 GNB3 CARD8 TAS2R7 RAB39B MAF WNT3 CHID1 NPHP4 STAT6 DCTD CAPRIN2 ZNF177 TRIM39 SNX14 FRMPD1 STH YBX1 RPL3 KMT2A ALG6 AGBL3 ANXA13 GPR61 CDK2 ERCC6L2 ENPP7 FGF18 ENPP4 ATN1 TTC19 RASGRP2 SNAPC4 NCOR1 THEM5 GSTO2 MMP27 YBEY PRUNE2 ZC3H3 GSS SLC7A6OS CPEB4 PRMT6 SLC20A1 SLC16A9 PLEKHM1 DAAM1 POLR2J TYW1 METTL27 GSTA1 GSTM3 PSMD11 SLC22A9 N4BP2 EML4 CRIPT DDAH1 COX7A2L PEX6 KYAT1 PPT2 NQO2 ZNF45 MARCHF6 ZAP70 KLHL23 EMC2 HCCS CFAP53 MAGOH ASB11 GNB1 MED4 MMAB EPS8L3 SOX5 GNL1 RARRES2 MOSMO AKR7A3 PBK MYH7B PSMG2 PTPRA HSD17B12 YES1 MGMT GPS2 KDELR2 PIGU RABEP1 TAS2R20 KIF14 VBP1 DBH PDS5B DCPS JADE1 EIF5A TCFL5 LYZ TCEAL2 PSMB9 CLDN23 KY FN3KRP KLHL41 C3 HLA-C ABTB3 KCTD8 F12 BTNL2 ATG10 VASP CHURC1 WBP1L PCDHA2 MXRA5 FBXO40 KTN1 CCDC25 EAF2 GNAO1 GPX2 ZFYVE19 PSMD5 CSTA PYGB BSPRY GLRA2 SCARA5 FBXL6 CELSR2 AHRR PDCD11 NOTCH4 STEEP1 MRPL28 SLC2A9 PRH1 CLEC2B RIPK1 CSRNP2 ERAP2 RTN4RL2 PTK7 DDX31 IYD RHOQ INPP1 TRAPPC2L SLC52A2 ATOH7 RAMP3 MVK CNGA1 PDE8B PLG LAPTM4B KCTD10 MIF NFIC TSBP1 MSH5 BORCS7 SUOX THEM4 C6orf15 MAP4 INA PHOSPHO2 FAM184A ATP2B3 OGFOD1 DCAF12 POLR2L DHRS2 PCDH7 ZXDC CZIB NT5E CLDN4 MMP20 KCNG3 ZNF281 EIF3E CNPY3 ANKRD37 ATXN7L2 PLEKHA7 TAP1 SCAPER PCDHA4 VMA12 ZP3 RCN1 RNPEP NUDT2 SERPING1 GSTA5 TPST1 ZBTB12 ENTPD6 MICA SPTB CPS1 NT5C3A ANXA10 HSPH1 CCP110 PKNOX1 MOSPD2 PYROXD2 YEATS4 SSC4D APOOL OR9I1 ZNF266 ZMAT1 CEP63 UBE2L6 CFHR2 ROPN1L RBFA IQCB1 CTDSP2 WDR18 ACP6 APAF1 PYGM MCM3AP RIPK2 TP53INP2 USP34 TAS2R50 CAV1 MYCL CALML6 CFB ZNF560 GPR135 MED16 HGS HIBCH TSHZ2 SBSN CEP76 WDR1 CPSF2 IKZF4 ADIRF RNF10 TNXB TRERF1 MAN2A1 S100A10 OR6Q1 GIMAP5 UGT1A6 VKORC1 CTSH CFAP91 ACO1 SLC25A10 ARHGAP33 MOV10 CFHR1 COL23A1 RPUSD4 SPON1 INPP5E SLC25A5 SLC25A16 AGAP2 APIP SLC9A7 PCDHA1 DOHH ERO1B ANKRD36B COL7A1 PDK3 VAMP4 TYMS FDX1 SUCLA2 DOP1B FANCB TMLHE BAG6 IL20RB ARHGAP10 CFH SPTLC3 PCDHA3 CRCP ACTN4 TBCD EAPP BCL9 PPIH PGAP3 ZNF207 H3-3B PPHLN1 LNPEP CBS CADM1 SPIRE1 HS3ST6 CABIN1 OR2A12 TSPAN8 MTG1 NFXL1 SLC43A1 MMP8 SPRY3 ZNF121 EXOC3 IPO8 CALHM2 NT5C2 VRK3 ACCS ACLY SLC26A4 CFAP58 PPP1R14D SANBR ACTR5 PIGN FMO4 CD9 RNF40 LRATD1 SDC4 BST1 MBL2 TCAP EDEM2 ZCRB1 PBLD FKBP10 GFM2 SLC17A1 CEP70 WHR1 TAF5 ARHGEF19 ITIH3 HLA-DQB1 PRMT7 OSCP1 TAS2R42 SLC2A11 PRH2 TTC21A HLA-DRA NDUFB1 SPPL2C MOCOS DRAM2 SLC17A3 EFHD1 MYO1A HLA-A MTMR3 EID1 ATP13A2 TRIT1 MAG ENOSF1 CLIC2 NDUFA10 B3GLCT IL17RB TMEM270 PDE6G ATP23 PHF20 SUGP1

Column: tpj201144x5.xls-Table_S4_B-Unnamed_1
Caption: Click here for additional data file
Genes (10): ABCC11 FMO2 VKORC1 CYP3A5 SLC22A3 MGMT SQSTM1 DHRS2 ARNT GSTT1

Column: tpj201144x5.xls-Table_S4_B-Unnamed_6
Caption: Click here for additional data file
Genes (13): ZSCAN25 STX4 BCKDK ABCC11 SETDB1 KAT8 SLC22A3 FMO3 CTSS SQSTM1 MGMT MIF DHRS2

Column: tpj201144x5.xls-Table_S4_C-Unnamed_6
Caption: Click here for additional data file
Genes (39): ARNT UGT1A6 CAV1 GSTA5 EPS8L3 PLG AHRR TAP1 GSTO1 GSTA1 GSTO2 CFAP58 CYP17A1 STX1B GPX2 GPX7 DHRS2 XRCC5 MIF SLC2A11 GSTP1 RNF40 OR10H2 TMEM176A GSS GPS2 TYMS MGMT SLC22A9 NCOR1 CABIN1 EAF2 ZXDC GSTM3 WHR1 VKORC1 FMO4 NR3C2 NCOA6
